Paper: PMC7804197
Source: Rummagene, which extracts columns of genes from supplementary tables. Genes are given as human symbols even where the study used another organism, and not in the table's order.

Column: 41598_2020_Article_79005.nxml--Gene_symbol
Caption: for multiple testing, 3 protein-coding genes were found to exhibit significant differential expression (Table **2**)  List of differentially expressed transcripts in the caecal tonsils of commercial chickens colonised with different levels of CampylobacterBF2BTNBF1ILF2CCT8TAP1GOT2NUDCATG7LYPLA1PSMB2BG1SERPINF1DYNC2H1ZNF692HSP90AB1RPL11STK24DDX27
Genes (18): RPL11, FOXG1, BTN1A1, ZNF692, TAP1, GOT2, ILF2, STK24, NUDC, ATG7, DDX27, SERPINF1, ACSBG1, HSP90AB1, DYNC2H1, LYPLA1, PSMB2, CCT8

Column: 41598_2020_79005_MOESM7_ESM.xlsx-O8kzaCKJcJ0Kqwz4-Unnamed_5
Caption: ADORA3 (adenosine receptor 3). Details of the SNP annotation are presented in Supplementary Table **S2**  Supplementary Table S2
Genes (24): BRD2, ACSBG1, FZD9, ZNF692, CCL4, TRIM7, C4A, SREBF1, FOXG1, KIFC1, TAPBP, TSPOAP1, ADORA3, HIP1, CENPA, TRIM41, CD1B, TAP2, ITPR3, RAI1, RACK1, BAZ1B, IL4I1, TAP1

Column: 41598_2020_79005_MOESM12_ESM.xlsx-Sheet1-Unnamed_3
Caption: (gga-mir-142) on chromosome 19, and 35 for 5 genes on chromosome 26 (Supplementary Table **S7**)  Supplementary Table S7
Genes (10): C4BPA, BAK1, DECR2, PIGR, FOXG1, CLCN7, SPDEF, ACSBG1, POLR3K, BRD2

Column: 41598_2020_79005_MOESM8_ESM.xlsx-Sheet1-Unnamed_7
Caption: genes and non-coding RNAs located in the candidate regions are presented in Supplementary Table **S3**  Supplementary Table S3
Genes (147): TRIM58, ATP5PB, TAPBP, LUC7L, HBM, GUCA1B, ECI1, NSUN5, EPX, CIMAP1C, IL19, MRPL28, FZD9, NFYA, CCL4, BAZ1B, GUCA1A, MGRN1, PFKFB2, CENPA, TRAP1, TNFRSF13B, MAP2K3, HMOX2, AGPAT1, C1orf116, IRF6, DNASE1L2, GTF3C1, CR1L, CLEC2D, PRICKLE4, TOMM6, MKS1, C6orf132, TOP3A, BCL7B, SREBF1, MPG, MDFI, MPRIP, FLII, CAMK1G, USP22, TRIM27, SMCR8, LPO, TMEM11, PGC, GRAP, TSPO2, APOBEC2, ZNF692, POM121, IL20RB, C4A, TRAF3IP3, EPN2, MED9, RAI1, CREBBP, LEMD2, FLCN, LAMB3, HBA1, DRG2, DRC3, TREM2, MLN, MYO15A, TBL2, KIFC1, TFEB, TOM1L2, IL10, NATD1, CCL5, TAP1, PDIA2, SLC5A10, TAP2, COPS3, INTS15, SLX4, DNASE1, NT5M, FRS3, POLR3K, MLXIPL, KCND1, STX1A, ATPAF2, SNRNP25, NAA60, BAK1, ACSBG1, MAPKAPK2, PGAP6, TRIM41, TRIM10, OARD1, ADORA3, RHBDF1, USP49, SHMT1, FKBP6, BUD23, RACK1, PIGR, MIEF2, FOXP4, DDX20, TRIM50, PEMT, CMKLR1, GID4, HIP1, CACNA1H, CLCN7, ALKBH5, CTTNBP2NL, C4BPA, FOXG1, ITPR3, AXIN1, UBALD1, WDR77, C1orf74, IP6K3, HBZ, DHRS7B, TRIM7, BRD2, RGS11, G0S2, PLXNA2, YOD1, NUDT16L1, PRPSAP2, LLGL1, KATNIP, NPRL3, RASD1, IL4I1, B9D1, CDIP1, SACK1G

Column: 41598_2020_79005_MOESM11_ESM.xlsx-Sheet1-Unnamed_3
Caption: within the QTL region on chromosome 19 and two on chromosome 26 (Supplementary Table **S6**)  Supplementary Table S6
Genes (7): GUCA1A, LMAN2L, AKR7A2, GRIN3B, UGP2, APBB1, SAT1
